Paper: PMC9527760
Gene lists read by software from the paper's tables and supplementary files (Rummagene). Names were converted to human gene symbols, whatever the organism studied; row order is not kept.

Column: v1.xml-TABLE_5-Unnamed_1
Genes (5): MFF, SPHKAP, ACAA2, TM4SF20, NGEF
